Source: Rummagene, which extracts columns of genes from supplementary tables. Genes are given as human symbols even where the study used another organism, and not in the table's order.

Genes (5): HMGCS2, FABP4, LPL, PPARD, CYP7A1
Column: JCMM-28-e18304.nxml-TABLE_1-Gene

Paper: PMC11037413
